Paper: PMC4683064
Gene lists read by software from the paper's tables and supplementary files (Rummagene). Names were converted to human gene symbols, whatever the organism studied; row order is not kept.

Column: pgen.1005728.s008.xlsx-NECS-HUGO
Caption: alter the protein coding sequence (i.e. missense SNPs) or gene expression in peripheral blood (**S3 Table**)  eQTL results for all longevity SNPs, at a false discovery rate < 5%.(XLSX)  Click here for additional data file
Genes (9): AIF1, ALDH2, HLA-DRA, HSPA1B, LY6G5C, NECTIN2, NELFE, SH2B3, SKIC2

Column: pgen.1005728.s008.xlsx-90PLUS-HUGO
Genes (10): FADS1, FADS2, GBGT1, HLA-DRA, HLA-DRB5, NECTIN2, PSMB9, SURF6, TAP2, TMEM258
